Gene lists read by software from the paper's tables and supplementary files (Rummagene). Names were converted to human gene symbols, whatever the organism studied; row order is not kept.

Genes (5): COL1A1, COL3A1, GAPDH, MMP2, MMP9
Column: ijmm-40-02-0347.nxml--Primer
Caption: respectively. Primers were synthesized by Sangon Biotech (Shanghai, China). Sequence data are presented in **Table I**  Sequences of primers used for RT-qPCRCOL1A1COL3A1ElastinMMP-2MMP-9TIMP-2TGF-β1GAPDH

Paper: PMC5504969
